Paper: PMC10148120
Gene lists read by software from the paper's tables and supplementary files (Rummagene). Names were converted to human gene symbols, whatever the organism studied; row order is not kept.

Column: mmc1.docx-4-Gene_Symbol
Caption: Multimedia component 1
Genes (13): NINL PCDH10 TCF7L2 COMT GNAS TRPV1 ACOX3 NSF ITPR3 CAMK1D SLC27A1 MT1M ACTN4
